Paper: PMC6973177
Gene lists read by software from the paper's tables and supplementary files (Rummagene). Names were converted to human gene symbols, whatever the organism studied; row order is not kept.

Column: fimmu-10-03064.nxml--Shared_proteins
Caption: only 15 showed higher expression levels in all three stimulating agent groups (Figure 1, **Table 1**)  Gene names for shared and unique proteins ≥2 from granulocyte-derived mass spectrometry listLPSACTBL2DCUN1D1DCXRDHX58HIKESHIRPS4XSDHBSEPT11SLC47A2UBE2HWASHC2AWDR44
Genes (17): AAMDC ATP2B1 CXCL8 DMTN DNASE1L1 EEA1 ENSA FARSB GLYR1 HCFC1 IPCEF1 IRF6 LST1 PSIP1 RPRD1B RPS4X VPS37C

Column: fimmu-10-03064.nxml--Unique_proteins
Genes (11): CXCL8 DNM1 EXOSC2 GMPR2 IMPDH2 JPT1 KCNA10 RAP1A SRSF4 VKORC1 ZBTB45

Column: fimmu-10-03064.nxml--Unnamed_3
Genes (13): ALAD ARID1B BAX CPNE6 CXCL8 ECHDC1 GNS IRF6 PPP1R18 PSMC1 SEC23IP SH2D5 ZNF207

Column: fimmu-10-03064.nxml--Unnamed_4
Genes (9): CALCOCO1 EIF4G2 IRF6 IWS1 PROM1 RHEB SIRPB1 TBCC TMEM128

Column: fimmu-10-03064.nxml--Unnamed_5
Genes (22): ADAMDEC1 AIFM1 CARHSP1 CASP1 CDC37 CNP CREG1 CRYZ CXCL8 DDOST DLAT HDLBP IKBKB NAXD NPEPL1 PAG1 PSMC6 PSMD12 SARNP SH3GLB1 SIK3 VAV2

Column: fimmu-10-03064.nxml--Unnamed_6
Genes (29): A2M ABHD14B ABTB3 ACSL4 ADAM10 ADD2 ADD3 ADPGK AGPAT2 ALDH16A1 ARHGAP10 ARL6IP1 ATP6AP1 ATP8A1 B3GNT2 BAK1 BCAP29 BIN1 BMX BPGM CAMKK2 CARMIL2 CASP14 CASS4 CD109 CD300LF CERT1 CES2 CHMP3

Column: fimmu-10-03064.nxml--Unnamed_7
Genes (29): COMT COPS6 COX5A CPSF6 CWF19L1 CXorf58 CYP2C19 DCTN3 DENND3 DES DHCR7 DNM1L DOCK10 DOT1L ECHS1 EIF3H EIF4H ENOPH1 EPB41 ERH ESYT2 FABP5 GHDC GLOD4 GM2A GMFG GNG12 GRHPR GRN

Column: fimmu-10-03064.nxml--Unnamed_8
Genes (29): GYS1 H1-1 H2AZ2 H3C1 HACL2 HARS2 HBE1 HSD17B12 HSPE1 HUWE1 HVCN1 IGSF6 IMMT IRAK3 IRF3 ISG15 ISG20 JAK3 KARS1 KLF12 LZIC MCFD2 MCU MOGS MPDU1 MTCH2 MYADM MYO1E NAF1

Column: fimmu-10-03064.nxml--Unnamed_9
Genes (28): NT5C1A NUCKS1 NUDT3 NUMB NUP210 NUP62 OAS3 PGRMC1 PI4KA PKP1 PPM1F PRPF8 PSMA7 PSMB8 PSMB9 PSMD7 QSOX1 R3HCC1 RAB43 RASGRP2 RBBP4 RBBP7 RBM8A RDH16 RECQL RENBP REXO2 RHAG

Column: fimmu-10-03064.nxml--Unnamed_10
Genes (28): RIPOR2 RNASEL RPL12 RPL15 RPL18 RPL9 RPN1 RPS6KA2 RPS8 S100A7 SEC24A SELENOH SEMA3E SERBP1 SF3A1 SLC17A3 SLC28A1 SMAP2 SNX27 SOD2 SPCS2 SRSF6 SSR1 STK38 STRN SYNE1 SYNE2 SYPL1

Column: fimmu-10-03064.nxml--Unnamed_11
Genes (29): SYT5 SYTL3 TACC3 TAF2 TAOK3 TAPBP TBC1D13 TEDC1 TM9SF2 TMED10 TPD52L2 TRMT112 TRPC3 TUFM UBE2M UBR4 UQCRC2 USP15 VARS1 VDAC3 VPS11 VPS26A VPS28 VTI1A WDR5 WFIKKN1 YARS1 YIF1B ZSCAN4

Column: fimmu-10-03064.nxml--Unnamed_12
Genes (13): ACTBL2 DCUN1D1 DCXR DHX58 HIKESHI IRF6 RPS4X SDHB SEPTIN11 SLC47A2 UBE2H WASHC2A WDR44

Column: Table_3.XLSX-Suppl_Table_3-Unnamed_0
Caption: the 15 proteins present in all groups (Figure 1, Table 1, Supplemental Figure 1, **Supplemental Table 3**)  Click here for additional data file
Genes (15): AAMDC ATP2B1 DMTN DNASE1L1 EEA1 ENSA FARSB GLYR1 HCFC1 IPCEF1 LST1 PSIP1 RPRD1B RPS4X VPS37C

Column: Table_2.XLSX-ratio_all_stimulants-Unnamed_4
Caption: IL8 stimulation resulted in increased protein expression levels of 58 proteins (3% of proteome) (**Supplemental Table 2**)  Click here for additional data file
Genes (249): A2M AAMDC ABHD14B ABTB3 ACSL4 ACTBL2 ADAM10 ADAMDEC1 ADD2 ADD3 ADPGK AGPAT2 AIFM1 ALAD ALDH16A1 ARHGAP10 ARID1B ARL6IP1 ATP2B1 ATP6AP1 ATP8A1 B3GNT2 BAK1 BAX BCAP29 BIN1 BMX BPGM CALCOCO1 CAMKK2 CARHSP1 CARMIL2 CASP1 CASP14 CASS4 CD109 CD300LF CDC37 CERT1 CES2 CHMP3 CNP COMT COPS6 COX5A CPNE6 CPSF6 CREG1 CRYZ CWF19L1 CXorf58 CYP2C19 DCTN3 DCUN1D1 DCXR DDOST DENND3 DES DHCR7 DHX58 DLAT DMTN DNASE1L1 DNM1 DNM1L DOCK10 DOT1L ECHDC1 ECHS1 EEA1 EIF3H EIF4G2 EIF4H ENOPH1 ENSA EPB41 ERH ESYT2 EXOSC2 FABP5 FARSB GHDC GLOD4 GLYR1 GM2A GMFG GMPR2 GNG12 GNS GRHPR GRN GYS1 H1-1 H2AZ2 H3C1 HACL2 HARS2 HBE1 HCFC1 HDLBP HIKESHI HSD17B12 HSPE1 HUWE1 HVCN1 IGSF6 IKBKB IMMT IMPDH2 IPCEF1 IRAK3 IRF3 ISG15 ISG20 IWS1 JAK3 JPT1 KARS1 KCNA10 KLF12 LST1 LZIC MCFD2 MCU MOGS MPDU1 MTCH2 MYADM MYO1E NAF1 NAXD NPEPL1 NT5C1A NUCKS1 NUDT3 NUMB NUP210 NUP62 OAS3 PAG1 PFN1 PGRMC1 PI4KA PKP1 PPM1F PPP1R18 PROM1 PRPF8 PSIP1 PSMA7 PSMB8 PSMB9 PSMC1 PSMC6 PSMD12 PSMD7 QSOX1 R3HCC1 RAB43 RAP1A RASGRP2 RBBP4 RBBP7 RBM8A RDH16 RECQL RENBP REXO2 RHAG RHEB RIPOR2 RNASEL RPL12 RPL15 RPL18 RPL9 RPN1 RPRD1B RPS4X RPS6KA2 RPS8 S100A7 SARNP SDHB SEC23IP SEC24A SELENOH SEMA3E SEPTIN11 SERBP1 SF3A1 SH2D5 SH3GLB1 SIK3 SIRPB1 SLC17A3 SLC28A1 SLC47A2 SMAP2 SNX27 SOD2 SPCS2 SRSF4 SRSF6 SSR1 STK38 STRN SYNE1 SYNE2 SYPL1 SYT5 SYTL3 TACC3 TAF2 TAOK3 TAPBP TBC1D13 TBCC TEDC1 TM9SF2 TMED10 TMEM128 TPD52L2 TRMT112 TRPC3 TUFM UBE2H UBE2M UBR4 UQCRC2 USP15 VARS1 VAV2 VDAC3 VKORC1 VPS11 VPS26A VPS28 VPS37C VTI1A WASHC2A WDR44 WDR5 WFIKKN1 YARS1 YIF1B ZBTB45 ZNF207 ZSCAN4

Column: Table_2.XLSX-IL8_interindividual_differences-Unnamed_5
Caption: IL8 stimulation resulted in increased protein expression levels of 58 proteins (3% of proteome) (**Supplemental Table 2**)  Click here for additional data file
Genes (57): AAMDC ADAMDEC1 AIFM1 ALAD ARID1B ATP2B1 BAX CARHSP1 CASP1 CDC37 CNP CPNE6 CREG1 CRYZ DDOST DLAT DMTN DNASE1L1 DNM1 ECHDC1 EEA1 ENSA EXOSC2 FARSB GLYR1 GMPR2 GNS HCFC1 HDLBP IKBKB IMPDH2 IPCEF1 JPT1 KCNA10 LST1 NAXD NPEPL1 PAG1 PPP1R18 PSIP1 PSMC1 PSMC6 PSMD12 RAP1A RPRD1B RPS4X SARNP SEC23IP SH2D5 SH3GLB1 SIK3 SRSF4 VAV2 VKORC1 VPS37C ZBTB45 ZNF207

Column: Table_2.XLSX-PMA_interindividual_differences-Unnamed_5
Caption: IL8 stimulation resulted in increased protein expression levels of 58 proteins (3% of proteome) (**Supplemental Table 2**)  Click here for additional data file
Genes (206): A2M AAMDC ABHD14B ABTB3 ACSL4 ADAM10 ADD2 ADD3 ADPGK AGPAT2 ALDH16A1 ARHGAP10 ARL6IP1 ATP2B1 ATP6AP1 ATP8A1 B3GNT2 BAK1 BCAP29 BIN1 BMX BPGM CALCOCO1 CAMKK2 CARMIL2 CASP14 CASS4 CD109 CD300LF CERT1 CES2 CHMP3 COMT COPS6 COX5A CPSF6 CWF19L1 CXorf58 CYP2C19 DCTN3 DENND3 DES DHCR7 DMTN DNASE1L1 DNM1 DNM1L DOCK10 DOT1L ECHS1 EEA1 EIF3H EIF4G2 EIF4H ENOPH1 ENSA EPB41 ERH ESYT2 EXOSC2 FABP5 FARSB GHDC GLOD4 GLYR1 GM2A GMFG GMPR2 GNG12 GRHPR GRN GYS1 H1-1 H2AZ2 H3C1 HACL2 HARS2 HBE1 HCFC1 HSD17B12 HSPE1 HUWE1 HVCN1 IGSF6 IMMT IMPDH2 IPCEF1 IRAK3 IRF3 ISG15 ISG20 IWS1 JAK3 JPT1 KARS1 KCNA10 KLF12 LST1 LZIC MCFD2 MCU MOGS MPDU1 MTCH2 MYADM MYO1E NAF1 NT5C1A NUCKS1 NUDT3 NUMB NUP210 NUP62 OAS3 PFN1 PGRMC1 PI4KA PKP1 PPM1F PROM1 PRPF8 PSIP1 PSMA7 PSMB8 PSMB9 PSMD7 QSOX1 R3HCC1 RAB43 RAP1A RASGRP2 RBBP4 RBBP7 RBM8A RDH16 RECQL RENBP REXO2 RHAG RHEB RIPOR2 RNASEL RPL12 RPL15 RPL18 RPL9 RPN1 RPRD1B RPS4X RPS6KA2 RPS8 S100A7 SEC24A SELENOH SEMA3E SERBP1 SF3A1 SIRPB1 SLC17A3 SLC28A1 SMAP2 SNX27 SOD2 SPCS2 SRSF4 SRSF6 SSR1 STK38 STRN SYNE1 SYNE2 SYPL1 SYT5 SYTL3 TACC3 TAF2 TAOK3 TAPBP TBC1D13 TBCC TEDC1 TM9SF2 TMED10 TMEM128 TPD52L2 TRMT112 TRPC3 TUFM UBE2M UBR4 UQCRC2 USP15 VARS1 VDAC3 VKORC1 VPS11 VPS26A VPS28 VPS37C VTI1A WDR5 WFIKKN1 YARS1 YIF1B ZBTB45 ZSCAN4

Column: Table_2.XLSX-LPS_interindividual_differences-Unnamed_5
Caption: IL8 stimulation resulted in increased protein expression levels of 58 proteins (3% of proteome) (**Supplemental Table 2**)  Click here for additional data file
Genes (45): AAMDC ACTBL2 ALAD ARID1B ATP2B1 BAX CALCOCO1 CPNE6 DCUN1D1 DCXR DHX58 DMTN DNASE1L1 ECHDC1 EEA1 EIF4G2 ENSA FARSB GLYR1 GNS HCFC1 HIKESHI IPCEF1 IWS1 LST1 PPP1R18 PROM1 PSIP1 PSMC1 RHEB RPRD1B RPS4X SDHB SEC23IP SEPTIN11 SH2D5 SIRPB1 SLC47A2 TBCC TMEM128 UBE2H VPS37C WASHC2A WDR44 ZNF207

Column: Table_1.XLSX-Suppl_Table_1-Unnamed_3
Caption: been associated to the in vivo protein expression repertoire of equine granulocytes so far (**Supplemental Table 1**)  Click here for additional data file
Genes (1934): A1BG A2M AAMDC AARS1 ABCA13 ABHD14B ABI1 ABTB3 ACACA ACADM ACADVL ACAP1 ACAP2 ACAT1 ACAT2 ACE ACIN1 ACLY ACO2 ACOT1 ACOT7 ACP1 ACP2 ACSL1 ACSL4 ACTA1 ACTB ACTBL2 ACTC1 ACTL6A ACTN1 ACTN4 ACTR1A ACTR2 ADAM10 ADAMDEC1 ADAMTSL3 ADCK5 ADD1 ADD2 ADD3 ADGRE1 ADGRE2 ADGRE3 ADGRG3 ADISSP ADK ADPGK ADPRS ADRM1 ADSL ADSS2 AFP AFTPH AGAP2 AGFG1 AGL AGPAT2 AGTRAP AHCY AHCYL1 AHNAK AIF1 AIFM1 AIMP2 AIP AK2 AKAP10 AKR1A1 AKR1B1 AKR7A2 ALAD ALB ALDH16A1 ALDH1L1 ALDH1L2 ALDH2 ALDH3A2 ALDH4A1 ALDH5A1 ALDH9A1 ALDOA ALDOC ALOX5 ALOX5AP ALPL ALYREF AMDHD2 AMPD2 ANK1 ANKFY1 ANKRD13A ANKRD44 ANP32A ANP32B ANP32E ANTXR2 ANXA1 ANXA11 ANXA2 ANXA3 ANXA4 ANXA5 ANXA6 ANXA7 AP1B1 AP1G1 AP1M1 AP1S2 AP2A1 AP2A2 AP2B1 AP2M1 AP2S1 AP3M1 APAF1 APBB1IP APEH APEX1 API5 APIP APMAP APOA1 APOBR APOE APPL1 APRT ARAP1 ARAP3 ARCN1 ARF1 ARF3 ARF4 ARF6 ARFGEF1 ARFIP1 ARHGAP1 ARHGAP10 ARHGAP15 ARHGAP25 ARHGAP27 ARHGAP30 ARHGAP4 ARHGAP45 ARHGAP9 ARHGDIA ARHGDIB ARHGEF1 ARHGEF2 ARHGEF6 ARID1B ARID3C ARL6IP1 ARL6IP5 ARL8A ARL8B ARLN ARMC2 ARPC1B ARPC2 ARPC3 ARPC4 ARPC5 ARPC5L ARRB1 ARRB2 ARSA ARSB ASAH1 ASAP1 ATE1 ATG3 ATG7 ATIC ATL3 ATP10A ATP1A1 ATP1B3 ATP2A1 ATP2A2 ATP2A3 ATP2B1 ATP2B4 ATP4A ATP5F1A ATP5F1B ATP5F1C ATP5F1D ATP5IF1 ATP5MF ATP5MG ATP5PB ATP5PD ATP5PO ATP6AP1 ATP6V0D1 ATP6V1A ATP6V1B2 ATP6V1C1 ATP6V1E1 ATP6V1G1 ATP6V1H ATP8A1 ATP8B4 AUP1 AVIL B2M B3GNT2 B4GALT1 BABAM1 BABAM2 BAIAP2 BAK1 BANF1 BASP1 BAX BBS1 BCAP29 BCAP31 BCL2L15 BCL2L2-PABPN1 BIN1 BIN2 BLMH BLOC1S2 BLVRA BLVRB BMX BPGM BPI BRAT1 BRCC3 BRI3BP BRK1 BROX BTK BTN3A3 BUB3 BZW1 C1QBP C3 C4BPA C5AR1 C5orf22 CA1 CA2 CAB39 CAB39L CACYBP CALCOCO1 CALD1 CALM2 CALR CAMK1 CAMK2G CAMKK2 CAMP CAND1 CANX CAP1 CAPG CAPN1 CAPNS1 CAPRIN1 CAPZA1 CAPZA2 CAPZB CARD9 CARHSP1 CARMIL2 CASP1 CASP10 CASP14 CASP3 CASP6 CASP7 CASP8 CASS4 CAST CAT CBFB CBL CBX1 CBX3 CBX5 CCAR1 CCAR2 CCDC22 CCDC59 CCDC66 CCDC88B CCDC93 CCS CCT2 CCT3 CCT4 CCT5 CCT6A CCT7 CCT8 CD101 CD109 CD177 CD300LF CD44 CD47 CD48 CD53 CD55 CD58 CD63 CD81 CD82 CD9 CDA CDC37 CDC42 CDC50A CDC5L CDCP1 CDIPT CDS2 CEACAM1 CELF2 CEP128 CERCAM CERT1 CES2 CFL1 CFP CHCHD2 CHI3L1 CHMP1B CHMP3 CHMP4A CHMP4B CHMP6 CHORDC1 CISD2 CKAP4 CKB CLIC1 CLINT1 CLIP1 CLTA CLTC CMAS CMBL CMPK1 CNDP2 CNGA2 CNN3 CNP CNPY2 CNRIP1 CNTNAP2 COG1 COMMD1 COMMD10 COMMD4 COMMD7 COMMD8 COMMD9 COMT COPA COPB1 COPB2 COPE COPG1 COPS2 COPS4 COPS5 COPS6 COPS7B COPZ1 CORO1A CORO1B CORO1C COTL1 COX4I1 COX5A COX5B COX6B1 COX7A2 COX7A2L COXFA4L3 CPA4 CPNE1 CPNE2 CPNE3 CPNE6 CPSF6 CPT2 CR1 CREG1 CRISP3 CRISPLD2 CRLF3 CRP CRYZ CS CSDE1 CSE1L CSK CSNK2B CSRP1 CSTA CSTB CSTF2 CTBP1 CTPS1 CTPS2 CTSA CTSC CTSG CTSH CTSZ CUL2 CUL3 CUL5 CUL9 CUTA CUTC CWF19L1 CXCR2 CXorf58 CYB5B CYB5R3 CYBA CYBB CYBC1 CYCS CYFIP2 CYP2C19 CYP4F2 CYP4F3 CYRIA CYRIB CYTH1 CZIB DAGLB DARS1 DAZAP1 DBI DBNL DCK DCPS DCTN1 DCTN2 DCTN3 DCTN6 DCUN1D1 DCXR DDB1 DDOST DDT DDX1 DDX17 DDX19A DDX23 DDX39B DDX3X DDX43 DDX5 DDX6 DEAF1 DEF6 DEK DENND10 DENND3 DERA DES DGKA DHCR7 DHRS1 DHRS7 DHX15 DHX58 DIABLO DIAPH1 DIAPH2 DIPK1A DLAT DLD DLST DMTN DNAJA1 DNAJA2 DNAJB1 DNAJB11 DNAJC13 DNAJC5 DNAJC9 DNASE1L1 DNM1 DNM1L DNM2 DNM3 DNPEP DNPH1 DOCK10 DOCK11 DOCK2 DOCK8 DOK3 DOT1L DPP3 DPP7 DPY19L1 DPY30 DPYD DPYSL2 DSC1 DSG1 DUSP12 DYNC1H1 DYNC1I2 DYNC1LI1 DYNLL1 DYNLL2 DYNLRB1 ECHDC1 ECHDC2 ECHS1 ECPAS EEA1 EEF1B2 EEF1D EEF1G EEF2 EFHD2 EFTUD2 EHBP1L1 EHD1 EHD3 EHD4 EIF1 EIF1AX EIF2S1 EIF2S2 EIF2S3 EIF3A EIF3B EIF3C EIF3D EIF3E EIF3G EIF3H EIF3I EIF3J EIF3L EIF4A1 EIF4A2 EIF4A3 EIF4B EIF4G2 EIF4H EIF5 EIF5A EIF6 ELAVL1 ELMO1 ELOC EMB EML2 EML4 ENO1 ENOPH1 ENSA ENTPD3 EPB41 EPB42 EPHA5 EPRS1 EPS15 EPS15L1 EPX ERAP1 ERH ERI2 ERLIN2 ERO1A ERP29 ERP44 ESD ESYT1 ESYT2 ETF1 ETHE1 EVI2B EWSR1 EXOC1 EXOC5 EXOSC2 EZR F13A1 FABP3 FABP5 FADD FAH FAM107B FARSB FAS FASLG FASN FCER1G FCGBP FCHO2 FEN1 FERMT3 FES FGA FGB FGD3 FGG FGL2 FGR FH FHIP2A FHOD1 FIS1 FKBP15 FKBP1A FKBP2 FKBP3 FKBP4 FKBP5 FLII FLNA FLNB FLOT1 FLOT2 FMNL1 FN1 FNBP1 FNTA FOLR2 FOXD4L1 FOXRED1 FPR2 FUBP1 FUCA1 FUCA2 FYB1 G3BP1 G6PD GAB2 GABPA GALE GALK1 GALM GALNS GALNT1 GALT GANAB GAPVD1 GART GAS7 GATD3 GBE1 GBP1 GBP6 GCA GCC2 GCLM GDAP2 GDI1 GDI2 GET3 GFUS GGA1 GGT1 GHDC GID8 GIT2 GK GLB1 GLG1 GLIPR1 GLIPR2 GLO1 GLOD4 GLRX GLRX3 GLRX5 GLS GLUD1 GLYR1 GM2A GMFG GMIP GMPPA GMPPB GMPR GMPR2 GNA13 GNAI2 GNAI3 GNAQ GNAS GNB1 GNB2 GNG12 GNG2 GNG7 GNPDA1 GNPDA2 GNS GOLGA7 GOLPH3L GORASP2 GOSR1 GOT1 GOT2 GP1BA GPC4 GPCPD1 GPD1L GPD2 GPI GPS1 GPSM3 GPX1 GRB2 GRHPR GRIPAP1 GRK2 GRK6 GRN GSDMD GSK3A GSN GSR GSS GSTO1 GSTP1 GTPBP1 GUK1 GUSB GYG1 GYS1 GYS2 GZMB H1-1 H1-2 H2AC21 H2AZ2 H2BC18 H3-3A H3-4 H3C1 HAAO HACL2 HADH HADHA HADHB HAGH HAL HARS2 HBB HBE1 HBZ HCFC1 HCK HCLS1 HDAC1 HDAC7 HDGF HDHD2 HDLBP HEBP1 HEXA HEXB HGF HGS HIKESHI HINT1 HIP1R HIPK2 HK1 HK3 HLA-B HMGB1 HMGB2 HMGCL HMGN1 HMGN5 HMOX1 HMOX2 HNRNPA2B1 HNRNPA3 HNRNPAB HNRNPC HNRNPD HNRNPF HNRNPH1 HNRNPH3 HNRNPK HNRNPL HNRNPM HNRNPR HNRNPU HNRNPUL1 HOOK3 HP HP1BP3 HPCAL1 HPRT1 HRG HSD11B1 HSD17B10 HSD17B11 HSD17B12 HSD17B8 HSP90AA1 HSP90AB1 HSP90B1 HSPA1A HSPA4 HSPA5 HSPA8 HSPA9 HSPB1 HSPD1 HSPE1 HSPE1-MOB4 HUWE1 HVCN1 HYI HYOU1 IAH1 IARS1 ICAM3 IDE IDH1 IDH2 IDO1 IFI30 IFI35 IFIT1 IFIT3 IFIT5 IGF2R IGL IGSF6 IKBKB IL13RA2 IL16 IL1RAP IL1RN ILF2 ILF3 ILK IMMT IMPA1 IMPA2 IMPDH2 INPP1 INPP5B INPP5D IPCEF1 IPO5 IPO7 IPO9 IQGAP1 IQGAP2 IRAG2 IRAK3 IRAK4 IRF3 IRF5 ISG15 ISG20 IST1 ISY1 ITGA2B ITGA6 ITGAL ITGAM ITGAX ITGB1 ITGB2 ITGB3 ITIH1 ITPA ITPRIP IVD IWS1 JAK3 JPT1 KALRN KARS1 KCNA10 KCNAB2 KCNT1 KCTD12 KCTD16 KDM6A KHDRBS1 KHDRBS2 KHSRP KIF5B KLC2 KLF12 KMO KPNA3 KPNA4 KPNB1 KRAS L1TD1 LAMA2 LAMP1 LAMP2 LAMTOR1 LAMTOR2 LAMTOR3 LAMTOR5 LANCL1 LAP3 LASP1 LBP LBR LCN2 LCP1 LCP2 LDHA LDHB LGALS3 LGALS9 LILRA5 LIMK2 LIMS1 LIPE LMAN1 LMAN2 LMNB1 LMNB2 LNPEP LPCAT2 LRCH4 LRRC59 LRRFIP1 LSM2 LSM3 LSM4 LSP1 LST1 LTA4H LTB4R LTF LUC7L LXN LYN LYPLA1 LYZ LZIC MACROH2A1 MAFG MAGOH MAML3 MAN2B1 MANF MAP1S MAP2K1 MAP2K2 MAP2K3 MAP4K2 MAPK1 MAPK14 MAPK3 MAPKAPK3 MAPRE1 MAPRE2 MARCKS MATR3 MBOAT7 MCFD2 MCM8 MCTP1 MCU MDH1 MDH2 ME2 MEA1 MEMO1 METAP2 METTL9 MGAM MGAM2 MGST1 MICAL1 MIF MINDY1 MINPP1 MLEC MMP25 MMP8 MMP9 MMRN1 MOB1A MOB2 MOGAT1 MOGS MPDU1 MPO MPPE1 MPST MROH1 MRPL16 MRPS25 MS4A4A MSN MSRA MSRB1 MT-CO2 MTCH2 MTDH MTHFD1 MTMR3 MTPN MTR MVP MX1 MYADM MYH9 MYL12A MYL6 MYO18A MYO1E MYO1F MYO1G MYO3A MYO9B NAA38 NACA NADK NADK2 NAF1 NAGA NAGK NAGLU NANS NAP1L1 NAP1L4 NAPA NAPG NAPRT NAPSA NARS1 NAT1 NAV1 NAXD NAXE NBEAL2 NCF1 NCF2 NCF4 NCK1 NCKAP1L NCOA3 NCSTN NDUFAB1 NDUFS1 NDUFV1 NDUFV2 NECAP2 NEK2 NEK8 NEK9 NES NFATC2IP NFKB1 NHERF1 NHLRC2 NIBAN1 NINJ1 NIPSNAP1 NIPSNAP2 NIPSNAP3A NISCH NLRP3 NLRX1 NME2 NMI NMNAT3 NMRAL1 NMT1 NNT NONO NOP58 NPC2 NPEPL1 NPEPPS NPL NPLOC4 NPM1 NR2C1 NRBP1 NSF NSFL1C NT5C1A NT5C2 NT5DC1 NT5DC2 NUCKS1 NUCLEOLIN NUDC NUDT2 NUDT21 NUDT3 NUDT4 NUDT5 NUDT9 NUMA1 NUMB NUP155 NUP205 NUP210 NUP43 NUP62 NUP98 OAS2 OAS3 OFD1 OGDH OGFR OLA1 OLFM4 OLR1 OR12D2 OR8A1 OR8S1 ORM2 OSBP OSBPL11 OSBPL2 OSBPL8 OSBPL9 OSTF1 OTUB1 OTUD7A OXSR1 P2RX1 P4HB PA2G4 PABPC1 PABPC1L PABPC4 PACS1 PACSIN1 PACSIN2 PADI4 PAFAH1B1 PAFAH1B2 PAFAH1B3 PAG1 PAICS PAK1 PAK2 PAPSS1 PARK7 PARP4 PARVB PARVG PCBP1 PCBP2 PCMT1 PCTP PCYT1A PDAP1 PDCD10 PDCD6 PDCD6IP PDE4D PDHA1 PDHB PDIA3 PDIA4 PDIA6 PDLIM1 PDLIM5 PDLIM7 PDS5B PEBP1 PEPD PEX13 PF4 PFAS PFKFB3 PFKP PFN1 PGAM4 PGD PGGHG PGK1 PGLS PGLYRP1 PGM1 PGM2 PGM2L1 PGP PGRMC1 PGRMC2 PHB1 PHB2 PHGDH PHKA2 PHKB PHYHD1 PI4KA PICALM PIK3AP1 PIK3CD PIK3CG PIK3R1 PIN1 PIN4 PIP4K2A PITPNA PITPNB PKM PKP1 PLA2G4A PLAA PLAUR PLBD1 PLBD2 PLCB2 PLCG2 PLD3 PLEC PLEK PLEKHO2 PLIN3 PLP2 PLS3 PLSCR1 PLXNC1 PMM2 PNN PNP PNPLA2 POR PPA1 PPA2 PPBP PPIA PPIB PPID PPIL1 PPIP5K2 PPM1A PPM1B PPM1F PPME1 PPP1CB PPP1CC PPP1R12A PPP1R18 PPP1R21 PPP1R7 PPP1R9B PPP2CA PPP2R1A PPP2R1B PPP2R2A PPP2R5A PPP2R5E PPP3CA PPP3R1 PPP4C PPP4R1 PPP5C PPP6C PPP6R1 PPP6R3 PPT1 PRAM1 PRCP PRDX1 PRDX2 PRDX3 PRDX5 PRDX6 PREP PREX1 PRG2 PRG3 PRKACA PRKAR1A PRKAR2B PRKCB PRKCD PRKCSH PROM1 PRPF19 PRPF40A PRPF8 PRPS2 PRTN3 PSAP PSIP1 PSMA2 PSMA3 PSMA4 PSMA5 PSMA6 PSMA7 PSMB1 PSMB2 PSMB3 PSMB4 PSMB5 PSMB6 PSMB7 PSMB8 PSMB9 PSMC1 PSMC2 PSMC3 PSMC4 PSMC5 PSMC6 PSMD1 PSMD10 PSMD11 PSMD12 PSMD13 PSMD14 PSMD2 PSMD3 PSMD5 PSMD6 PSMD7 PSMD8 PSME1 PSME2 PSMF1 PSPH PSTPIP1 PSTPIP2 PTBP1 PTBP3 PTGES3 PTK2B PTP4A2 PTPA PTPN1 PTPN11 PTPN6 PTPN7 PTPRC PTPRE PTPRJ PTTG1IP PTX3 PUF60 PXN PYCARD PYGB PYGL QDPR QNG1 QPCT QSOX1 R3HCC1 RAB10 RAB11A RAB11B RAB11FIP1 RAB14 RAB18 RAB1A RAB1B RAB21 RAB27A RAB2A RAB31 RAB32 RAB35 RAB3D RAB43 RAB44 RAB4A RAB5A RAB5B RAB5C RAB6A RAB7A RAB8A RAB8B RAC1 RAC2 RACK1 RAD23B RAE1 RALA RALGAPA2 RAN RANBP1 RANBP3 RANGAP1 RAP1A RAP1B RAP1GAP2 RAP2A RAP2C RARS1 RASA3 RASGRP2 RASGRP4 RASSF2 RASSF5 RBBP4 RBBP7 RBM25 RBM3 RBM39 RBM4 RBM8A RBMX RBSN RCC1 RCC2 RCSD1 RDH16 RECQL REEP3 REEP5 REL RELA RENBP REPS1 RER1 RET RETN REV3L REXO2 RFX7 RGP1 RGS14 RGS19 RHAG RHCE RHEB RHOC RHOG RIGI RIN3 RIPK1 RIPOR2 RNASEL RNF31 RNH1 RNPS1 ROCK1 RP2 RPA1 RPE RPIA RPL10A RPL11 RPL12 RPL15 RPL17 RPL18 RPL18A RPL19 RPL22 RPL35A RPL4 RPL5 RPL6 RPL7 RPL7A RPL9 RPLP1 RPN1 RPN2 RPRD1B RPS10 RPS12 RPS13 RPS19 RPS2 RPS3 RPS3A RPS4X RPS6KA1 RPS6KA2 RPS6KA3 RPS8 RPSA RRAGB RRAGC RRAGD RRM1 RRM2B RSU1 RTCA RTN1 RTN3 RTN4 RTRAF RUFY1 RUVBL1 RUVBL2 S100A11 S100A12 S100A4 S100A7 S100A8 S100A9 S100P SACM1L SAE1 SAFB SAMD9 SAMD9L SAMSN1 SARNP SART3 SASH3 SCAMP2 SCAMP3 SCARB2 SCFD1 SCPEP1 SCRN2 SDCBP SDHA SDHB SEC11A SEC13 SEC22B SEC23A SEC23IP SEC24A SEC24C SEC31A SEH1L SELENBP1 SELENOH SELENOO SELL SELP SEMA3E SEMA7A SEPHS1 SEPTIN11 SEPTIN5 SEPTIN6 SEPTIN7 SEPTIN9 SERBP1 SERPINB1 SERPINB10 SERPINE2 SET SF1 SF3A1 SF3A3 SF3B1 SF3B2 SF3B3 SF3B4 SFPQ SGTA SH2D3C SH2D5 SH3BGRL SH3BGRL3 SH3BP1 SH3GL1 SH3GLB1 SH3KBP1 SHMT1 SHOC1 SIGLEC14 SIGLEC5 SIGLEC8 SIK3 SIPA1 SIRPA SIRPB1 SIRT2 SKAP2 SKP1 SLAIN1 SLC12A6 SLC15A4 SLC17A3 SLC23A1 SLC25A12 SLC25A20 SLC25A24 SLC25A3 SLC25A5 SLC28A1 SLC2A3 SLC43A3 SLC44A2 SLC47A2 SLC4A1 SLCO4C1 SLK SLPI SMAP2 SMARCD1 SMARCE1 SMC3 SMS SMU1 SNAP23 SNCA SND1 SNF8 SNRNP200 SNRNP70 SNRPA1 SNRPB SNRPB2 SNRPD1 SNRPD2 SNRPD3 SNRPF SNTB1 SNX1 SNX18 SNX2 SNX27 SNX3 SNX4 SNX5 SNX6 SOD1 SOD2 SON SORD SORL1 SPCS1 SPCS2 SPCS3 SPN SPTA1 SPTAN1 SPTB SPTBN1 SQOR SRGN SRI SRP72 SRRM1 SRRT SRSF1 SRSF3 SRSF4 SRSF6 SRSF7 SSH3 SSR1 SSR4 ST13 STAG2 STAT1 STAT2 STAT3 STAT5B STAT6 STEAP4 STIM1 STIP1 STK10 STK17B STK26 STK38 STK39 STK4 STMN1 STOM STRAP STRN STRN4 STX11 STX2 STX7 STXBP2 STXBP5 STYXL1 SUB1 SUCLA2 SUCLG1 SUCLG2 SUGT1 SULT1A1 SUMO2 SUN2 SURF1 SVIL SWAP70 SYK SYNCRIP SYNE1 SYNE2 SYPL1 SYT5 SYTL1 SYTL3 TACC3 TAF11 TAF15 TAF2 TAGLN2 TALDO1 TAOK3 TAPBP TARDBP TARS1 TBC1D10C TBC1D13 TBC1D23 TBC1D24 TBCA TBCB TBCC TBCD TBXAS1 TCEA1 TCIRG1 TCN1 TCP1 TECR TEDC1 TES TF TFG TGFBI TGM2 TGM3 THBS1 THEMIS2 THY1 TIGAR TIMP2 TIPE2 TKFC TKT TLN1 TM9SF2 TMBIM6 TMED10 TMED7 TMEM128 TMEM14C TMEM164 TMEM200C TMEM222 TMEM43 TMOD1 TMOD3 TMPO TMX1 TMX3 TMX4 TNFAIP8 TNPO1 TNPO2 TNPO3 TOLLIP TOM1 TOMM70 TOP1 TOP2B TPD52 TPD52L2 TPI1 TPM1 TPM3 TPM4 TPP1 TPP2 TPR TPT1 TRA2B TRAPPC11 TRAPPC3 TREM1 TREML1 TRERF1 TRMT10C TRMT112 TRPC3 TSG101 TSN TSNAX TSPO TSTD3P TTC21A TTC38 TTLL12 TTLL9 TTN TUBA4A TUBB TUBB1 TUBB2B TUBB4A TUFM TWF2 TXN TXNDC17 TXNL1 TXNRD1 TYMP TYROBP U2AF1 U2AF2 UBA1 UBA2 UBA6 UBAC1 UBASH3B UBC UBE2D3 UBE2H UBE2I UBE2K UBE2L3 UBE2M UBE2N UBE2V1 UBE2Z UBE4A UBLCP1 UBQLN1 UBQLN3 UBR4 UCHL3 UGGT1 UGP2 UNC13D UPP1 UQCRB UQCRC1 UQCRC2 UROD USO1 USP14 USP15 USP3 USP5 USP7 USP9X UTRN VAMP2 VAMP7 VAMP8 VAPA VAPB VARS1 VASP VAT1 VAV1 VAV2 VAV3 VBP1 VCAN VCL VCP VDAC1 VDAC2 VDAC3 VIM VKORC1 VNN1 VNN2 VPS11 VPS16 VPS18 VPS25 VPS26A VPS26B VPS26C VPS28 VPS29 VPS33A VPS35 VPS35L VPS36 VPS37B VPS37C VPS45 VPS4B VSIR VTA1 VTI1A VWF WARS1 WAS WASF2 WASHC2A WASHC4 WASHC5 WBP2 WDFY1 WDR1 WDR44 WDR5 WDR72 WDR97 WFIKKN1 WFS1 WIPF1 WWC2 XDH XPNPEP1 XPO1 XPO6 YARS1 YBX1 YIF1B YKT6 YOD1 YWHAB YWHAE YWHAG YWHAH YWHAQ YWHAZ ZBTB45 ZNF142 ZNF207 ZSCAN4 ZYX
